Paper: PMC9705552
Source: Rummagene, which extracts columns of genes from supplementary tables. Genes are given as human symbols even where the study used another organism, and not in the table's order.

Column: 41598_2022_Article_25201.nxml--Gene
Caption: We further investigated the association between CDT1ΔCt value and postoperative recurrence in Cohort **3**  Genes affecting the presence or absence of the postoperative recurrence and time to postoperative recurrence in patients with hepatocellular carcinoma in Cohort 3 by Cox multivariate proportional hazards regression model (n = 62)CDT1AGFG1FBLN1SLC30A6GPC5SYNPOOR56A5NLGN4XOR2AT4DPPA5BEND4ZNF98OR5D13OR7D4APOPT1CDY2BRPL23P8PIGZSNHG3BCAR4CDRT15P2LOC100133612MBD3L1
Genes (16): AGFG1, BEND4, CDT1, CDY2B, COA8, DPPA5, GPC5, NLGN4X, OR2AT4, OR56A5, OR5D13, OR7D4, PIGZ, SLC30A6, SYNPO, ZNF98

Column: 41598_2022_Article_25201.nxml--Gene_ΔCt
Genes (18): AGFG1, BEND4, CDT1, CDY2B, COA8, DPPA5, FBLN1, GPC5, MBD3L1, NLGN4X, OR2AT4, OR56A5, OR5D13, OR7D4, PIGZ, SLC30A6, SYNPO, ZNF98
